Paper: PMC6203939
Source: Rummagene, which extracts columns of genes from supplementary tables. Genes are given as human symbols even where the study used another organism, and not in the table's order.

Column: peerj-06-5822-s002.xlsx-Supplementary_Table_2-Unnamed_1
Caption: including 318 upregulated and 343 downregulated genes. Detailed information on DEGs was provided in **Table S2**  Differentially expressed genes (DEGs) in ATC compared with normal/paracancerous thyroid tissuesThis table recorded each DEGs’ combined effect size (combined ES), corresponding P values and Entrez ID. Negative combined ES means genes downregulated in ATC compared with normal thyroid tissues  Click here for additional data file
Genes (653): ELF4, STMN1, THBS1, NOL4, EIF4E2, OSMR, REEP5, RGS16, CCNB2, RUSC1, KIT, CEMIP, PRKCQ, ADORA3, UCK2, FJX1, CHST11, ZNF589, IPCEF1, CLEC7A, OCLN, SMC4, GAPDH, POLE2, PXDN, DZANK1, PROX1, FAM174B, MOCOS, PPP2CB, RAMP3, CLDN3, ARHGAP44, FBXO21, SIGLEC1, ANK3, HRH1, GGH, TMEM158, NUDT1, CD163, HEATR1, BRIP1, ADM, NRIP3, SPINT2, CEP55, SFXN3, ENOSF1, SLCO2A1, TMEM243, ALDH1A3, CD68, DDX25, NAA10, PLTP, JADE1, FCGR2C, PRKX, TAX1BP3, CD44, OCA2, ALDH1A1, MAP7, MPPE1, MAP4K4, PDGFA, DIAPH3, RRAGC, LSM12, ALDH5A1, CDC7, DLGAP5, TGFBI, BEX4, PNP, BDH2, ERLIN2, COL1A2, TNFRSF11B, VASP, BIRC5, AUH, HELLS, ZBED2, FRZB, HOPX, ID4, PCDH7, MATN2, FAM117A, MKNK1, RGN, NUPR1, FRAS1, SMAD6, C1QB, TSPOAP1, ADA, ARAP2, EDN3, SALL2, DHRS7, FOXE1, FADS1, CENPA, PSMD2, HEATR3, SERPINH1, LRRC2, BMP7, TRIP13, LMBRD1, TMEM45A, PLA2R1, KCNJ16, PLK2, CYP39A1, IGFBP3, NID1, SORBS2, MST1, PBX1, FZD5, TSGA10, TOP2A, CCDC28A, FCER1G, LMOD1, SRPX2, ZC2HC1C, DNAJB9, PLCH1, TTC12, SMAD9, TG, IQCK, PDE1A, GNA14, SACS, EPCAM, LASP1, FOXM1, CTPS1, CAP1, RPP40, CCNE2, ARL4C, BMPR1A, FAR2, BCL2, KPNA2, FGFR2, COLGALT1, NEBL, SYNE1, AMMECR1, JPT1, AK4, UTP11, DUSP7, ZDHHC11, SHMT2, TUBB2A, NAP1L2, MELK, TMOD3, CNTN6, TANC2, NTRK2, PYCR1, PLEKHB1, DTL, ABHD10, KHDRBS2, CSF1R, PRDM16, GRAMD2B, LIMS1, DPP6, ANXA3, ZMAT4, PLLP, MTARC2, CDH16, IL1RAP, GPM6A, C5AR1, HJURP, RACGAP1, PLIN2, PYGL, SLC20A2, CCNB1, CDR2, POR, CORO1C, SFTPD, CUX2, F2R, FNDC3B, KIF23, CDK10, ITGA2, DMXL2, MKI67, TPD52L2, CBX7, KIF20A, TFF3, MICAL2, LOXL1, PREPL, NRAS, NRIP1, MTCL1, IL11RA, GPER1, NT5C2, WWOX, SLC20A1, ATAD2, HDHD3, PEBP1, PLXNA1, TXNDC15, TARS1, TMEM51, GPRASP1, P4HA1, EPHB1, ZNF185, FN1, UPF3A, CKS2, C1orf216, TMEM50B, TXN, FEN1, CDCP1, DNAI7, CLN5, NPL, SHCBP1, GMEB2, THBS2, KCNAB1, CENPE, FCGR2A, CA4, PACRG, STXBP5L, LTBP1, KCNJ15, HSD17B4, PPARGC1A, COL4A3, MRTO4, KIF2C, RAP1GAP, MYO5C, TRIB1, FMOD, NR3C2, KIF14, RALGPS1, NUP62CL, SELENBP1, HMMR, RAP2B, DIO2, ADGRE1, PSMA7, TRMT9B, CENPN, ENTREP1, IMPDH1, PLAU, RRM1, PROCR, MLLT3, NME1, DLG2, ESRRG, ADGRF1, IQGAP2, PHF1, RAI14, PTBP3, ZWINT, SCNN1B, CDON, SRD5A1, GPSM2, RING1, GNA15, ZNF253, MAOA, CCR1, TMOD1, SLC25A4, BCAT1, LRRC59, SORD, COLEC11, GALE, CENPF, DUOX2, RABGAP1, ATP1A1, TSPAN12, HKDC1, MSR1, RGS5, UBE2C, NPY1R, MTCH1, POGLUT2, PPP1R13B, WDHD1, ASAH1, CLIC3, KDELR3, NPC1, CPQ, LYRM9, IGF2BP3, LIMCH1, TPBG, CLCNKB, SLC36A1, MAD2L1, MAP4, TYMS, HMGA2, LONRF3, CLDN8, CDK1, UBE2A, SULT1C2, PAK2, TBC1D4, DNALI1, PIERCE1, SHMT1, PPFIBP2, POLR1G, TMT1A, LRP1B, MPPED2, TNFRSF1A, GNB1, PLPP3, OGDHL, UAP1, TCP11L1, VCAN, MTHFD2, PCP4, TRIM2, AP2S1, BBIP1, SCO2, MACROH2A1, IRS1, ADGRA3, SLITRK5, CDS1, PKNOX2, ATP8A1, MAP7D1, RALA, NCAPG, CD209, RAB32, SRPK1, ODAM, ZFP36L2, DUSP14, ECM1, HGD, SPX, ZNF148, CDH1, BUB1B, RCBTB1, FOXO1, PDE8B, RECQL, PFDN2, PLIN3, ANPEP, SNTA1, DNAJB2, SHC1, HHEX, PIMREG, CAMK2B, SUOX, TUBA1A, METTL25B, BBS1, ATG7, MCM4, PAPOLG, NKX2-1, SH3BGR, RORC, XPA, NELL2, DDIT4, NME5, HLF, BEX1, HSD17B8, CDC50B, ABCC5, EPB41L4B, PDCD4, GFRA2, HEBP1, HIF1A, MARCKS, TXNL1, FAAH, UNC119B, STARD13, CDC42EP3, DRC3, ID3, TCTA, NUSAP1, RBM47, CCDC121, ANXA9, PLOD1, PAX8, TPX2, TTC19, BSPRY, KIF4A, ECHDC2, EMP3, PBK, ZNF334, DEPTOR, CHEK1, FCGBP, SYNDIG1, ESM1, FBXO7, P4HA2, STIL, ZNF14, ARHGAP6, DEPDC1, LOXL2, SLC16A1, CITED2, ZNF91, SPHK1, PNPLA4, S100A11, ELAC1, CTNNAL1, PTPRN2, PGAM1, ELOVL6, TSHR, SLC16A5, NDUFA5, ALDH2, COL5A1, TPD52, ACTN1, ABAT, PMAIP1, TK1, TMSB10, TTK, GABARAPL2, CAV2, SATB2, DHRS12, CA12, SH3BGRL3, ZNF671, TIMP1, ORC6, CRABP1, CXCL5, AUNIP, SDC2, CRY2, EIF4EBP1, ACSF2, RAI2, TNFAIP6, ITM2B, APMAP, EPHX2, ITGA5, AHCYL2, OSBPL8, NEK2, MRNIP, ASF1B, COL1A1, KIF18B, MMP1, IGF2BP2, ECT2, ACOT7, CAVIN2, SLC1A1, TPPP, ATP2C2, ALDH9A1, AURKA, FANCI, PFN1, MS4A4A, SHANK2, HSD17B6, TREM2, C11orf71, YARS1, IFT57, C1QA, ZNF10, FAM13A, AVEN, BBOF1, CSGALNACT1, DSE, CHSY1, MAN1C1, BAZ1A, CCNA2, CRYBG3, GDF10, NDRG2, GNAI3, PMM2, ADORA2B, ATP1B1, SPP1, OBSL1, RAB17, CDC6, PRC1, WSCD2, ELMO1, SCD, TYROBP, MME, RRM2, ADD3, ZFYVE21, SLC4A4, BMAL2, ITGB5, KIAA1549L, POLI, KCNQ1, EYA2, CKAP4, BEND5, RYR2, MLLT11, GPNMB, ANKMY2, ZSCAN18, IVD, WASF1, CLUL1, CDC20, YKT6, TPMT, SLC6A13, MTARC1, TCTN1, GPD1L, GPX3, SLC4A7, STAB1, TENT5C, B4GALT5, SEC23A, CDCA8, BCAM, FXYD6, SLC1A5, NAXD, IGSF6, TPO, CDCA4, CWH43, ACADL, HK3, RPS28, MCM6, SAP18, ZNF281, TLR2, MGAT4C, CIRBP, KIF15, PCLAF, EBAG9, ARSJ, CCDC86, KCNJ2, KLHDC2, BACE2, GATM, PPP1R26, MTMR11, UPP1, SLC26A4, BBOX1, CTSC, BID, DGKI, TCEAL2, RASAL2, SERPINE1, GINS1, CRBN, TGFBR1, IFT88, PEG3, PLAUR, MYLIP, MMP14, HSPA5, GOLT1B, HDAC11, CAAP1, P3H1, UBL3, UST, PLP2, ZWILCH, ADAP2, LHFPL2, ABLIM1, DESI1, CDKN3, FBXW4, ENO1, CLIC1, ASPM

Column: peerj-06-5822-s004.xls-Supplementary_Table_4-Supplementary_Table_4_GO_terms_of_10_putative_key_genes_annotated_by_ARCH4_database
Caption: terms of each putative key gene with highest Z scores were recorded in the **Table S4**  GO terms of 10 putative key genes annotated by ARCH4 databaseTop 10 enriched GO terms annotated by ARCHS4 database were recorded in this table. Gene’s GO annotations were provided based on correlation with known members of gene sets and were ranked based on Z-scores  Click here for additional data file
Genes (10): NEK2, DLGAP5, KIF15, CDKN3, AURKA, TTK, TPX2, HJURP, KIF2C, TRIP13
